Paper: PMC13755407
Gene lists read by software from the paper's tables and supplementary files (Rummagene). Names were converted to human gene symbols, whatever the organism studied; row order is not kept.

Column: 43856_2026_1776_MOESM5_ESM.xlsx-Panel_D-Unnamed_0
Genes (6): C7, C4A, C3, C6, C5, C2
